Source: Rummagene, which extracts columns of genes from supplementary tables. Genes are given as human symbols even where the study used another organism, and not in the table's order.

Genes (7): NOTCH1, IKZF1, FLT3, CRLF2, PAX5, TP53, FBXW7
Column: hematolrep-17-00018.nxml-Table_5-Gene

Genes (12): SRSF2, TP53, TET2, WT1, KIT, ASXL1, CEBPA, FLT3, RAD21, RUNX1, DNMT3A, NPM1
Column: hematolrep-17-00018.nxml-Table_6-Gene

Genes (11): MYD88, IGH, NOTCH1, BIRC3, CARD11, XPO1, EGR2, FBXW7, TP53, SF3B1, ATM
Column: hematolrep-17-00018.nxml-Table_7-Gene

Genes (8): ASXL1, EZH2, SETBP1, TP53, DNMT3A, IKZF1, RUNX1, TET2
Column: hematolrep-17-00018.nxml-Table_8-Gene_Fusion

Paper: PMC12026831
